Gene lists read by software from the paper's tables and supplementary files (Rummagene). Names were converted to human gene symbols, whatever the organism studied; row order is not kept.

Genes (24): MYO1E, ANKS6, LAMB2, COL4A5, INF2, AVIL, TBC1D8B, COL4A3, FN1, CRB2, PLCE1, NPHS2, PAX2, FAT1, ANLN, ACTN4, COQ8B, NUP107, NUP205, MAGI2, NPHS1, CD2AP, PTPRO, TRPC6
Column: main.nxml--WES_results
Caption: syndrome” or “FSGS” genes. A list of the pathogenic variants detected is shown in **Table 1**  Summary of the whole-exome sequencing in idiopathic SRNS patientsWT1ARADXRAR/ADLAGE3

Paper: PMC9485284
